Gene lists read by software from the paper's tables and supplementary files (Rummagene). Names were converted to human gene symbols, whatever the organism studied; row order is not kept.

Genes (10): OCLN OAZ1 GAPDH B2M IL1B ACTB HPRT1 TNF SNRPD3 ALPI
Column: pone.0174917.s004.docx-0-Gene_symbola
Caption: Primers were designed using the Primer Express Software version 3.0 (Life Technologies; **S3 Table**)  Oligonucleotide primers for target and housekeeping genes.(DOCX)  Click here for additional data file

Paper: PMC5381887
